Paper: PMC3916874
Source: Rummagene, which extracts columns of genes from supplementary tables. Genes are given as human symbols even where the study used another organism, and not in the table's order.

Column: NIHMS56061-supplement-1.docx-4-Gene_symbol
Caption: the study and at disease progression to symptomatic myeloma. Patient characteristics are shown in **Supplementary Table 1**
Genes (307): COL22A1 C3orf22 GXYLT1 NDUFA13 GAP43 PPBP RPS6 CERK DSP DSG3 TXLNB SLITRK2 UBASH3B PCDHA7 ZNF493 TPRX1 TYSND1 HIVEP3 PLEKHA2 H1-2 IGLL5 CRHR2 PXMP4 FBF1 MUC5B KRAS ADAM21 REN OTOP1 SMCR8 LMTK2 UBR5 EBNA1BP2 PRB2 TPTE2 STUB1 SLC9B2 ADAMTS6 MDFIC ARF5 GFRA1 ZNF626 CCNG2 ENPP5 AKR1C4 CARD6 CFAP61 TMEM11 SLC2A3 NAPA RFX1 SOBP MYRFL ARHGAP25 NBPF14 PDE4DIP FRAS1 GLMN PEX7 MUC16 KRT6A RRH HERC3 CSF2RA RADIL DDX60 LRCH2 TFPI2 CFAP77 GPR179 BRAF STK38 TAF4 GALNT13 HEG1 CFLAR KRTAP9-1 TMEM102 RET JAKMIP2 DSPP MKI67 H4C2 CYP2D6 METAP1 CIZ1 NLRP1 CPNE7 FAM178B PRMT6 IL22RA1 PLIN4 ATG5 NRAS PRKCE SHANK1 DSC2 SOAT1 TMEM51 SLX9 CADPS RABL6 CLCN3 AHCY RUNX2 PCDH7 TNFSF12-TNFSF13 APBB1IP DTL APOOL EDIL3 BDH2 RPL23 TSPAN16 COL9A1 PRRC1 GIGYF2 FHOD3 ATM NCOR1 ST3GAL3 PPM1D PTPRM CACNA1E N4BP2 TMTC3 TRDN GNAI2 ERBB3 PALLD TMEM245 ENPP7 TRIM34 NRXN3 RALGAPA1 DPYD RINT1 ALOX5 PADI2 KRT40 AHNAK2 CSTF2 GABRA2 USP43 CLPX PKHD1 CHKA LAMA3 TRAF2 USP6NL LEFTY1 HSPBP1 PKHD1L1 RMI1 ZFHX4 RNPEPL1 H3C8 CAV3 AMER2 FSIP2 FOXRED1 OR8A1 OR8U1 COL6A3 COL4A5 LTB RBMXL1 KIFC1 TBC1D5 SCN1A GOLGA3 NAV3 CT45A5 LIAT1 NWD2 NCAN H1-4 IGSF3 HMCN1 PRB4 HLCS ARID4A CD52 MPDZ OPRL1 ERCC6L HECTD4 C1orf21 RSPO1 OR2T34 PLXDC2 ZNF470 DRD5 ANKRD30A ZNF33A BRIP1 CC2D1B NLRC5 USP24 SPATC1 TOP6BL SCYL1 HOXA7 MC3R ZNF33B MDC1 CATSPERT CFAP46 BMS1 IFT38 MYO5B DHX34 ETAA1 PIP5K1C CRYBG3 TAS2R43 PABPC3 PRDM15 NUP153 RTTN ASB18 ZCCHC2 SIRPA PTPRZ1 CLTC DST ARMCX4 ITGAL OR5M10 BTNL9 HOMEZ ANKRD36 ANKHD1 LOXL4 CHST1 GRK6 CBR1 SUPT16H NFKBIB RDM1 CDK9 CTSV C3 EML1 ASB5 LRRC1 L3MBTL2 PCDHB6 H1-5 CFHR1 CNTN5 C8orf34 RP1L1 ZNF302 CENPF ANKRD30B KRTAP4-3 PBX1 FNIP2 CEP290 MTTP RYR2 PUM2 CASP5 TRIM17 ARSI MKS1 CYP11B1 BCL6B PRPF18 OBSCN PEX1 MANEA HERC1 GPRC6A AQP6 DAXX KIDINS220 DISP3 RFC1 CREBBP HUWE1 GPR142 PCDH20 ARHGAP29 NLRP11 C9 GABRE KICS2 GPAA1 TEKT4 MESP2 PLCB4 SERPINB7 GRM7 CNGB3 SMG1 OVGP1 CACHD1 AVPR1A EIPR1 ERC2 UBR2 SRP54 ZNG1F DIS3 FUBP3

Column: NIHMS56061-supplement-1.docx-5-Gene_symbol
Caption: the study and at disease progression to symptomatic myeloma. Patient characteristics are shown in **Supplementary Table 1**
Genes (39): PLEKHA2 GABRE RUNX2 MYRFL ARMCX4 ZNF33A BRIP1 ALOX5 PPBP RADIL GOLGA3 KIFC1 APBB1IP MDC1 GXYLT1 OTOP1 DST APOOL MANEA UBR2 FNIP2 CSF2RA RET ANKRD30A CT45A5 DPYD ARID4A ZNG1F TMTC3 PKHD1L1 LAMA3 ZNF33B ERCC6L BMS1 ARHGAP25 ZNF302 JAKMIP2 NLRP11 IGSF3

Column: NIHMS56061-supplement-1.docx-6-Gene_1
Caption: the study and at disease progression to symptomatic myeloma. Patient characteristics are shown in **Supplementary Table 1**
Genes (7): COMMD10 GNPDA1 PLD5 ABCA13 BRCA2 PTDSS1 RGMB

Column: NIHMS56061-supplement-1.docx-6-Gene_2
Caption: the study and at disease progression to symptomatic myeloma. Patient characteristics are shown in **Supplementary Table 1**
Genes (5): UNC5D MASTL VCL SLC24A3 CYP4F3
